Source: Rummagene, which extracts columns of genes from supplementary tables. Genes are given as human symbols even where the study used another organism, and not in the table's order.

Genes (9): BTNL8, CD86, CEBPE, CLC, ENPP3, MMP9, NOS2, RBP4, S100A8
Column: biomedicines-10-01024.nxml--Unnamed_0
Caption: as CCL18 and ZBTB16 responses (Figure 4). These genes are involved in different functions (**Table 3**)  Bibliographic analysis of differentially expressed genes (DEGs) (FDR < 0.05) that are expressed or involved in the migration, proliferation, activation, or maturation of different immune cellsDEGs from the intersectionS100A8S100A8/A9 is constitutively expressed in immune and epithelial cells of inflamed tissues.DownregulatedCD86Exclusive DEGs from MO-low-IRENPP3ENPP3 is highly expressed in activated basophils and mast cells and is rapidly induced by IgE.NOS2CLCCEBPEBTNL8RBP4MMP9Exclusive DEGs from MO-high-IR

Paper: PMC9138355
